Paper: PMC4756296
Source: Rummagene, which extracts columns of genes from supplementary tables. Genes are given as human symbols even where the study used another organism, and not in the table's order.

Column: srep21175-s4.xlsx-Sheet1-Unnamed_2
Caption: Supplementary Excel 3
Genes (272): SERPINA7 F10 C8B TF PIGR ADA2 FBN1 CTSD ITIH4 CSF1R GP1BA JCHAIN ANPEP THBS2 ORM2 SERPINA3 MET FSHB OLFM1 FCGBP PLG CDH5 SPARC SERPINA4 LAIR1 CLU CNTN1 UMOD COL6A3 LUM NEO1 HLA-B SHBG FSTL3 RNASE2 TFPI BTD CHIT1 NPC2 ANGPTL3 CDH1 ITIH3 PTPRS HEXB A2M MFAP4 MPO ITGB3 F2 INHBE MEGF8 PTPRC CEACAM8 SELL C7 ITGA2B HP CD14 C3 PROCR NID2 DSG2 NRP1 SERPINA1 PON3 ADGRF5 PIP F13A1 CPN2 LTBP1 FUCA1 COL4A2 ICAM1 C4BPA SERPINF2 SOD3 SERPINA5 TTR LYVE1 CFHR2 TNC OGN LAMP2 PLXDC2 AZGP1 LSAMP AGT SERPINF1 MRC1 PRG2 ACAN F9 AMY1C ERAP1 IL1RAP PRG4 FAP VCAM1 PLXNB1 CTSZ PZP KLKB1 MMRN1 HSPG2 PTPRM AFM PROC H6PD ORM1 SERPIND1 DPP4 LCAT APOH IL1R2 C8A ITIH2 FLT4 HRG APCS CNDP1 PLTP ESAM LAMC1 ERAP2 HEG1 CADM1 PTPRK HGFAC SAA4 CEACAM5 CHI3L1 APMAP FSTL1 PVR SELP CTSA VCAN F11 TFRC C9 NTRK2 NRCAM VNN1 CETP DBH AOC3 CD163 IGF2R BCHE APOM CFP DPEP2 AHSG LBP ADGRL4 DSG1 LAMP1 CTSL IGSF8 GP5 GGH AFP ITIH1 PNLIP FGB QSOX1 PTGDS DSC2 PTPRG B3GNT2 CD276 C1QA CTSH PLXNB2 OIT3 CD59 PRCP SERPINA6 KIT F5 VTN F7 HPX PGLYRP2 NAGLU MST1 PRELP A1BG CDH13 SPARCL1 BST1 HSP90B1 CTBS MINPP1 THY1 FCN3 CTSG AGA C2 SERPINA10 ICOSLG IL6ST ADAMDEC1 CFHR1 PCSK9 APOL1 CALR LMAN2 NECTIN1 LAMB1 IGFALS CDH2 ICAM2 GM2A SELENOP TGFB1 CFI ICAM3 VASN CP C1RL CFHR3 CPB2 KNG1 MAN2A1 TPP1 SLC4A1 F12 LAMA2 LGALS3BP MCAM COL6A1 HLA-A F8 LRG1 ENPEP PTPRJ AGRN PTPRF PLOD1 EMILIN2 LRP1 HYOU1 SEMG2 IGFBP7 SLC3A2 LAMB2 IGFBP3 ABI3BP TIMP1 F13B FETUB SERPINE1 APOD ALCAM ACE CR2 ASGR2 POSTN AMBP APOC4 CTSB PCYOX1 GANAB ADAMTS13 IHH MMRN2 FGL2 MFAP5 VWF THBS1 FGA

Column: srep21175-s13.xlsx-T6Depleted_Plasma_XIC-Genes
Caption: Supplementary Excel 12
Genes (93): PLTP ORM1 PGLYRP2 HSP90B1 APOH SHBG FCGBP ITIH4 CFHR3 APCS LGALS3BP CNTN1 CEACAM5 ICAM2 PTPRS LAMC1 PCYOX1 FGB MST1 AZGP1 JCHAIN NID2 ITIH3 ITIH1 C8A KNG1 PRG4 SERPINF1 ERAP2 KLKB1 PVR HPX ACE F12 MPO AGT SELL APOM LAMP2 CD14 BPIFB2 APOC4 VNN1 CLU DSG1 VTN ITIH2 A2M SERPINA3 POSTN APOD DSC2 A1BG C3 F2 SELENOP LBP FCN3 LRG1 IL6ST OIT3 SERPINA4 LAMP1 SERPIND1 PTPRM C2 F11 FSHB FGA ORM2 BCHE PLOD1 AHSG AFP SERPINA7 SERPINA5 FETUB CFI CNDP1 CP HRG C1QA SERPINA1 LRP1 SERPINA6 TNC ICOSLG C7 PROC AFM HP LUM BTD

Column: srep21175-s16.xlsx-NonDepleted_Plasma_XIC-Genes
Caption: Supplementary Excel 15
Genes (79): FCN3 PRG4 AHSG PLOD1 TF A1BG HP LGALS3BP ERAP2 FGB PGLYRP2 SERPINA5 PIGR NID2 PTPRM F12 VNN1 ADGRF5 ACE SELL SERPIND1 F2 ITIH1 HPX PROC CADM1 CR2 LRG1 SERPINA3 AFM AGT SERPINA7 LRP1 IGF2R MAN2A1 NTRK2 FGL2 HRG LAMB1 BTD HYOU1 ORM2 ITIH3 DSC2 C8A LAMA2 ORM1 MFAP4 SERPINA1 CLU JCHAIN KNG1 APOH VTN CTSD A2M FSHB KLKB1 SELENOP C3 BCHE ICAM2 ITIH4 MMRN1 CP APOD DBH ITIH2 IL6ST CFI C2 HSPG2 DSG1 AZGP1 VWF SLC3A2 PTPRS SERPINA6 LAMP2
